Gene lists read by software from the paper's tables and supplementary files (Rummagene). Names were converted to human gene symbols, whatever the organism studied; row order is not kept.

Genes (5): CD63, TSG101, CD9, MFGE8, CD81
Column: JEV2-14-e70174-s001.docx-0-Antigen

Paper: PMC12519427
